Paper: PMC4774031
Source: Rummagene, which extracts columns of genes from supplementary tables. Genes are given as human symbols even where the study used another organism, and not in the table's order.

Column: 12889_2016_2888_MOESM1_ESM.xlsx-LitMatCog-Unnamed_10
Genes (7): C2 C3 C4A C5 C6 C7 C9
